Source: Rummagene, which extracts columns of genes from supplementary tables. Genes are given as human symbols even where the study used another organism, and not in the table's order.

Genes (6): EGFR ESR1 MAPK3 MMP9 PTGS2 TP53
Column: tfaf113.nxml-Table_1-Gene_Name; tfaf113.nxml-Table_3-Gene

Paper: PMC12341903
